Paper: PMC9313526 (part 6 of 7)
Gene lists read by software from the paper's tables and supplementary files (Rummagene). Names were converted to human gene symbols, whatever the organism studied; row order is not kept.

Column: elife-68035-supp1.xlsx-XAV939_HNES1_hESC-gene_symbol_1
Genes (2069): H2AC25 SRL H4C9 MCOLN2 CRLF1 SETX PCDHGA1 SLFN12L KCNG4 SRPK3 TPPP SPRY4 ZBTB40 BEND2 SCIMP RIC3 USH2A ZNF829 CEACAM1 NPAP1 JAK2 FOXL1 DSG3 FUT6 TRAPPC3L SYDE2 TNFAIP6 KIAA1210 DNAH2 ZNF554 MYO15A SPINK5 ZC3H12D FAM135B H3C14 MS4A4E NANOGP8 SLC9A4 SUCLA2 DGKB IL21R ARMH1 STARD8 HRG CCDC77 OMG SH2D6 FRG2C RSKR PNMA2 AKAP19 KCNB1 GPAT3 CTRC FAM184A CST4 ZNF69 VCPIP1 DLEC1 SLC26A2 PEX5L DNAJC13 ALDH1A3 CCDC186 MME CYP4F3 RO60 ZFP57 FAT1 SP140L ART3 COL20A1 PTPN20 MCTP1 BCL2L14 H4C3 TFRC RRM2B ZNF799 SMG1 GDA ZNF483 LNPEP CD84 ZNF570 SYK METTL21A DAAM1 P2RX7 BTBD8 GTF2H2C_2 MYLK3 SPDYE5 ANK2 IYD C20orf144 FMN1 ZNF443 TBX20 PPP1R12A DISP2 LRRC74B TTC39B MTMR9 ZNF736 GRM7 ZNF490 TAS2R14 ESCO2 SEC14L4 PALM2AKAP2 DOCK5 SLCO2B1 RBM15 CEP295NL ASB18 SAMD12 TET1 KCNJ15 DCAF4L1 GP2 USP37 BMP8B CRIPTO3 NR5A2 SV2B LAMP3 AKAP12 USP34 HELZ GABBR2 EYS SLC52A1 SLC26A8 CXCR2 PNPT1 DSCAML1 PCDHGB2 CRIM1 CHRNE ERBB4 SOD2 ZNF850 SCN1A SPP1 STEAP4 VCAN AMH NCOA3 SLC18A1 GRIN3A RP1 ONECUT3 TECRL ABCA8 CACNA1A RIMBP3C ZNF841 KIAA0319 PKD2L2 RFPL4AL1 DMRT2 GSG1 FLI1 SPATA12 ANXA13 NHS KDM4E GPRC5A H4C4 FRK C15orf40 ZNF354C UGGT1 PLA2R1 TMEM156 TTC6 FGF16 KLF17 NEGR1 CTAGE4 H4C5 KCNMB1 RCSD1 NFIA PRR29 GCSAML NUGGC ANGPT1 ZNF528 PRRC2C CCDC15 ZNF439 CGAS OTULIN CYP4V2 ATP10B EPHA10 MAP3K2 SENP5 POU6F2 PLK2 INMT CEP152 REDIC1 SLC39A10 RDH16 ZBTB8B ZNF98 ZNF716 RIMS2 BTAF1 CEP192 PHC3 TMEM45B PCDHGA7 ALPP ABCA10 NLRP2 TRIM60 ZBTB3 BPTF TGFBR3 AMDHD1 RBM41 B3GNT4 KTN1 RANBP2 FANCM TRIP11 NBPF12 TUT7 TRIM49D1 SLC9B1 DDIT3 TCF23 LCA5L UBE4A SLC7A2 TUBB8B SLCO5A1 ERCC6L2 DGKE HLX PRDM7 MAFA AGMO CD22 MPV17L ZNF774 CCDC158 KIDINS220 SERPINA10 PHEX WDR72 NKTR TRHDE ASH1L EEA1 ZNF493 SCN3B NF1 DICER1 ZNF750 MEFV PIKFYVE SLC12A2 ZNF638 LIN7C DNAJC3 TRIM49C DMD DDI2 PITX1 MLKL UBR2 SLC36A2 GPR155 ZNF729 ZNF891 SAMD15 BOD1L1 FSD2 IKZF3 CDC50B ZNF680 LY6G5C SPATA18 GOLGA8R TRIM64B MYCBP2 TNFSF15 PRAMEF2 ARHGAP18 DEGS2 CPM NLRC3 SLC25A48 H2AC16 H3-7 JMY ZNF141 HBA1 ERVV-1 MID2 CEP135 PLCE1 EPPIN CCDC144A MKLN1 B4GALNT2 BRCA2 UACA KCNJ10 ZNF681 CLCC1 MRLN WNK3 ZNF791 ZNF124 BRD10 PDE11A CFAP221 SULT1B1 PRAMEF12 MAN1C1 ULBP1 WDR31 IL40 LVRN TACR1 SYNE2 TBC1D23 ZNF350 ZNF763 SPDYE1 ZNF845 CCDC62 URGCP-MRPS24 PRAMEF8 MYO1G MFAP3L FLACC1 ZNF605 SIGLEC8 LYZ CACNA1D BBS9 WDHD1 SLFN12 C5 KCNV2 ZNF221 ZNF808 H3C1 SLC4A5 ZNF595 ABCB5 LILRB1 USP6 CASP8 FNDC9 RAD52 ACKR5 NCALD SRBD1 PTPRM PHACTR2 SLC16A7 LDHAL6A PCF11 KIAA0586 FHIP1A MT1E B3GALT2 TTC3 ZNF699 PPFIBP1 SZT2 SLFN5 TMC8 TNIK LGALS14 HELLS COLEC12 STXBP4 BCO2 ROCK1 XRCC2 NOTO EFHB TAF1L MEF2B RIF1 CSH1 GCC2 SPATA21 DOCK1 CATSPERT SUPT20HL2 ANKRD31 EBLN2 HP ESCO1 GDF15 VPS13D HES2 PIWIL3 GABPB2 HERC5 H2BC14 HSPA4L SACS PLIN4 RAPH1 FABP2 PCDHGA12 CYP4F8 SLC7A11 CYP1A2 FAM90A1 C4BPB ZNF91 ROCK2 MYO9A KCNJ13 CR1 ZNF616 LHX1 ICA1L CCN5 TRPA1 PRUNE2 AVIL TAC4 H4C15 AGBL4 ZNF257 PCDH9 MYCT1 MCF2 PCDHGA2 H2BC12 TMC1 SLC26A4 SPDYE6 ENPP6 TPRX1 MDGA2 DOCK2 CWF19L2 BCAS1 GOLGA6L10 TFCP2L1 KDM7A ETS1 SIM1 PARD6B MED13L TSHZ3 BICDL2 MED13 H3C13 KNL1 ZNF160 ACSL3 CYP51A1 SPDYE11 BICC1 PANK3 DIO3 LACC1 ZNF93 AHCTF1 MBOAT1 SLC14A2 CCDC14 MGA SGTB RB1CC1 PDE6A ADH4 MAP9 USP51 ZNF880 PKIB KIF2A TENM1 LAT2 PCDHGA9 CLIP1 ZFP28 ZNF600 CFAP107 EBF2 ACAN TF LRP6 LHX6 SLC15A1 TMEM182 SPATA6 RHEX ABCG1 EXPH5 F2RL3 MYSM1 CCL5 ZNF491 H1-1 CLEC2D ZIM3 CCDC57 URB1 RNFT2 IHO1 GSAP LILRA2 ANKRD12 CP TMEM45A KIF14 ZNF284 KCNJ5 ITPRID1 PHC1 DDTL ZNF713 ACSS1 CCDC141 VIT CXCR6 ZNF233 CASQ1 SLC22A25 OLFML1 LCN12 HLA-DRB5 RALGAPA1 ACACA ADAP2 PHF3 ADAM32 ZNF195 CLEC14A BANK1 REL GHR NBPF20 ZNF527 ADAMTS18 EDEM3 MT1F HMGCS1 PLBD1 PRODH SIK1 LANCL3 CREB5 CORIN PCSK9 ZNF843 YES1 EPB41L4A USP53 ZSCAN4 ZNF674 LCN15 NIBAN1 MIGA1 ANK1 ZNF486 CR1L EFCAB12 KANK3 DNASE1L3 BCL2L15 POTEI ZNF660 FRMPD4 ANKRD29 RASEF CMYA5 BDP1 ZNF81 MAMDC4 HRH4 ANGPT2 SGIP1 CCDC200 FSIP2 TRIM72 PKD1L1 KCNJ2 CDC42BPA ZNF518A CHRNA3 SAG H3C10 ZNF267 CCDC198 RYR2 ZNF572 INTU FOSB MNS1 ZNF577 SEMA3E EFCAB6 KRABD2 KCNA7 WASHC4 H3C12 RYR3 DLC1 ZNF283 ASCC3 PRAP1 LST1 BHMT2 ZNF675 LETM2 MTTP RNF19A PDE1C POLK PRR11 PRELID2 UPB1 MYH3 SCART1 TAF7L FAM227A PRAMEF14 MLANA SLC4A1 N4BP2 PAG1 FBXO48 SEMA6A TMPPE H2BC9 ATP8B1 FAM151A CEP85L KRT15 ZNF407 ZNF676 SWT1 PARP15 KCTD19 RANBP17 ZNF677 CCDC163 ZNF761 BRIP1 CDRT4 APPL1 ADCY4 H3C3 C5AR1 TRMT9B TRIM48 DNAAF1 SMIM31 H2AC11 CLSPN BTBD9 RASSF6 DCHS2 TOGARAM2 EML6 HYDIN TNIP3 RBM46 SBNO1 PLEKHH2 MCTP2 ERVFRD-1 GRIP2 HECW1 NAIP TM7SF3 DNM3 LRRIQ1 GOLGA6D ATP1B4 INPP4B ZNF563 CCL22 TRPM7 APC OOEP ADCY9 LY75-CD302 KLHL32 KLHL35 ANKS4B TMEM52B GIPR PDE7B PCDHGA3 SLC35E3 ZNF419 GAN PCDH11Y BLOC1S6 KCNJ6 AMN ZNF273 RAPGEF4 ZNF70 HSD17B2 FANCB FBXO43 PITPNM2 KCNE1 PDE4C DNAH7 CENPF ULK4 ANHX ASB14 VPS13B CES4A QRICH2 ZNF573 CKMT2 FER1L5 CNR1 RC3H1 ZNF695 PKDREJ TRIM49 FAM241A C20orf204 CHST5 KBTBD12 PTPRC NBPF19 ZBTB25 ZNF737 ATM TNFSF14 LILRB3 BBS5 PLXNB3 VAV3 TBX5 MCF2L2 P2RX1 NBPF9 FNIP1 CFAP69 SPATA13 NCR3LG1 SGK3 MYO18A PPFIBP2 MS4A7 CHD5 C2CD3 TAT DOCK9 CCDC88A GADL1 KPNA5 ARHGEF15 MAGEA10 MARCHF1 IL23A ZNF823 C8orf34 SLC5A9 IZUMO1 TULP4 ZNF138 GLIPR1L2 ZNF782 EIF5AL1 H2BC18 CEP295 ACP4 CABYR WDR17 FBXO25 SMAD7 ZNF285 XDH ZNF480 KDM5A NIPA1 DDX43 ZNF514 SENP7 PTK6 RFLNB TM6SF1 GDF7 ZNF90 ACSM2B TIPE3 CNDP1 PCSK5 APOA2 NEDD4 LOXHD1 RMND1 LEAP2 TUBA3D TRABD2A CYSLTR1 NPHP3 ZNF780A CEMIP RAD9B LRRC69 RBMS3 KLRG1 HRNR H2AC15 BRI3BP POU2AF1 CENPI GOLGB1 HR SVOP SLC6A20 TNRC6B CASP14 CARNS1 JMJD1C LY75 ZNF33A ANKRD33B DMRTB1 H1-6 ZNF382 TMEM239 MAS1 ZNF492 CCDC170 H2BC12L TMEM213 KLB PIWIL2 ADRA1A KCNMB3 SAMD5 CATSPERB RGPD2 ZNF485 EN1 ZFP42 ANKRD30B TAOK1 TMEM212 SHROOM4 LAIR1 OGFRL1 HYCC1 PLXNC1 CST2 CEP350 C7orf57 ZNF555 OR51E2 PDE8A CD163 KIF18A BAIAP3 ZNF510 VN1R1 CFAP251 IL16 TPP2 PAPOLB TIGD1 MYO5C HMBOX1 ASXL2 GOLGA8H ZFP3 H3C8 H2AC13 LYPD5 MAGEB10 ADGRG6 ANO5 MYH11 ATR CLEC7A CST1 TNFRSF9 RGS11 TTC34 SLC34A3 CPNE9 OTOGL H2AC18 TAS2R30 SLC11A1 BTBD18 POU5F2 PLCG2 DOP1A ZNF587B CHST9 AAK1 ADGRB3 RTL1 REPS2 OVCH2 GLTP PCDHGB3 ZNF562 ABHD1 GPR151 ZNF556 NEK10 FAM221B CAT CIMIP5 KIF15 ZNF665 KIAA0825 LRRC25 ZNF546 FOXP2 ZNF229 CCDC81 ATRX TM4SF19 PCLO SMAD2 ZAP70 PCDHGB1 HNF4A SP4 HBG2 ALMS1 MED12L DNMT3L UBN2 ABCA6 NAV3 USF3 ASPM CCR4 PRSS12 COL28A1 H3C7 CSPP1 ICE1 MORN3 RIMKLB BRDT ZNF552 ANO2 MCM8 BLTP1 MEI1 ZNF157 PTGIR H4C11 ZNF860 ZNF347 ZNF619 H4C14 CRPPA ZNF805 HOATZ NIBAN3 GRID2 GPR75-ASB3 LILRB4 FZD5 CD300LG CYP3A43 KIF20B ATP1A4 TBXT NPNT BRWD1 SYT1 PDZD7 ZNF234 BHLHE23 ZC3HAV1 CFLAR CD302 LRRCC1 PTCHD1 RBAK FGL2 PTBP3 HS6ST3 NCMAP NUPR1 SEMA3A ZNF883 ITK AKR7L KMT2C ZNF765 TMF1 SOX6 UBR5 H4C1 ZBTB32 H2AC17 MICB ANKRD36 NOSTRIN SLC26A1 KLK11 HUS1 AMIGO3 KLRD1 EVX1 ATG4A BRCA1 GPT SLC6A17 FAM228B PON3 KMT2A SLC3A1 DSCAM DDR2 GCNA CCDC17 TTN KHDC3L BCL11B NRBP2 NAA15 PEG3 WBP2NL ZNF235 TRIM73 INO80D ZNF135 ACVR1C CABP4 MIMS2 NEUROD2 H2AC20 CDHR4 ZGRF1 ZC3H11D DNAJB7 GCGR RNF213 TLR6 ASTN2 SMPD3 SLC22A16 VENTX HAP1 OLR1 XKR4 ZNF100 FCRL2 DNASE1 COL4A3 RERG MAK AICDA TEX15 SLC25A45 TBX15 SLC28A2 H2BC5 PDE4D APOBEC3G GRIK2 NRN1 WDR36 GLRA3 H2AC7 CCDC125 ARHGAP11B ZDBF2 ADGRV1 SRGAP2C KLF18 CA5A ATP11C GALR1 SRARP NKAPL PLCB1 SIGLEC11 H4C13 CEP120 SLCO1B1 CRYBG3 H2BC3 UBAP1L ZNF66 CRYBB2 PRKDC USP8 IQGAP2 ZNF519 AJAP1 MIPOL1 ZNF426 CFAP70 H4C2 SMC5 FOXQ1 BSN XRN1 CXCR4 SLCO4C1 KCNQ3 IBTK GATA6 ZNF112 RBL1 OPRM1 ZNF585B BIN2 MRC1 ZNF454 CDH17 F3 FGF23 SLC24A4 GOLGA4 TRIM49D2 APOB ABCA13 CD226 UVRAG AKNAD1 SPP2 TIGD7 SYTL2 ZNF354B TAS2R4 NWD1 DNAI4 H2AC21 CALHM5 UBA6 PPP1R9A CPLANE1 MAP1B PGBD4 AK7 KMT5A CLC GPR17 MTR WDR47 ANKRD36B ANKRD44 CACNA1I ZNF790 PLCXD2 H4C8 CDHR5 NLGN1 CCPG1 SOHLH2 SLA2 RNASE10 PSG2 ZDHHC11B VSIG10 FGF5 ZNF560 BEST1 CSMD1 RNF169 ADAMTS20 DAND5 SMAD6 TBC1D8B NPFFR1 SCAF11 STARD13 H2BC15 INSYN2A LIFR CMKLR1 FADS6 HELB NTN4 GALR2 PNLIPRP1 GUCY1A2 TRIM49B IL6 SACK1A ASPA DNAH5 GDAP2 NEB NAPSA ZNF540 PHKA1 RAB26 ABCA9 SLC4A7 LPP MPHOSPH9 H4C16 UTP20 VPS13C CRHBP ZBTB37 GPR82 ZNF732 CHML AKAP6 NUDT15 KCNB2 TUT4 LRRC37A GCM1 TTC39C TRPS1 OPHN1 NPIPB4 ELAVL3 HEATR5A CCDC38 MYOCD ZNF99 CIITA CSKMT BARX1 BHLHE40 PHKG1 MBD3L2 SPMIP9 SLC34A2 PCDHB1 ZNF816 TNFSF9 SPINK9 GABRE CA6 RGPD1 ZYG11A ZNF718 INTS2 ZNF404 GCNT2 DMXL1 FAT3 AASS SLMAP RUNX1T1 ASB4 NFAT5 MINDY2 HTR2B DPPA2 LUZP4 RESF1 SRGAP1 H1-2 HSD17B12 GRIN1 MAML2 UNC93A TBX3 CEP250 ZNF701 CHRM2 NBPF14 SPEF2 H3C6 RPS6KL1 SPN CEP126 ZNF337 TRIM56 RGPD8 NANOG GARNL3 CATSPER2 DENND2C CES1 TBX1 DQX1 UBASH3B SYNPO2L XPC TBPL2 UVSSA ZNF721 HBA2 PPARGC1A TCAF2 PPP1R27 DCDC1 FOXP1 TEX9 EIF2S3B COL4A4 SBF2 GPR18 C11orf65 IQSEC2 CEP83 IGFL4 ODF2L SYNE1 NLRP10 SYT5 FRRS1 ZNF571 NCKAP1L CCDC171 ADGRF1 ZNF253 TMC2 FAM9C RLN2 MAST4 RAB3B ZNF667 CHMP4C ZNF136 POMK GAS7 RNF222 NLRP4 H3C11 RASSF9 BTBD19 HCLS1 SDR42E1 SMARCAD1 KYNU HAS2 CHD2 GLS2 FMO3 ZACN TAS1R3 ADTRP MTSS1 PKD1 ARHGEF12 LRRTM2 TSHZ2 ZFP69B SYNE3 TPR EFCAB3 MOG PIK3C2A TACR2 RFPL2 CCDC18 FCN1 DPPA3 KDM6A MBD3L5 ACSL6 MYO5A AFG2A TRIM43 UBE2L5 NPAT ABCC9 AFAP1L1 ZNF611 MICA ZNF559-ZNF177 ZNF878 MYH7B FRRS1L MAB21L3 PRR4 LRFN5 HTN3 PECAM1 MDM4 FERRY3 SCN2B TAF1 RPS6KA5 HLA-DQA1 ABCA1 SLCO4A1 CCDC66 PCDHGA4 WDFY3 ENGASE MSR1 SLAMF6 MAN1A2 H3C2 HYKK NUP62CL ZNG1E DIPK2B HDGFL1 C4orf51 PRND GPR135 CFAP97D1 ELMOD1 ERN1 GOLGA6L4 HECTD1 IGF1 TDRD6 SGK1 CREG2 PAPPA2 RELL1 MACF1 ZNF292 ZNF460 PTPRB CALD1 KCNA2 NOL9 TRIM58 ITGA1 PGA3 ZBED6 CYTH4 SFT2D2 ANKRD30BL CEP290 OLAH IL12RB1 SYNPO2 KIF6 ZNF225 HEPACAM ATAD5 ATG2B SLC6A3 SH3TC2 SAPCD2 NCEH1 MOGAT3 GUCY2D MAP3K1 ADRB2 ONECUT1 TPO GOLGA8J CACNB4 DPPA5 AVPR1A ITGA2 TNFRSF10A LRRC2 FAM76A MIDEAS LEP GAB3 ITGB1BP2 POLN ZFP82 DNAJC22 PRAMEF15 MT1M GNGT1 TRAF3IP3 ZNF107 PLGLB1 ZNF543 IL20RB SLC36A3 GPR157 CCL16 NKX2-5 PLEKHD1 NPPC CFAP54 PLLP ZNF37A TBC1D8 ATAD3C ESF1 FAAH2 DYNC2H1 TBC1D5 NBPF10 ITPR2 ULBP3 MYT1L NUP155 NOX5 ERCC4 HTN1 ZNF440 NEK5 SPDYE16 CALCRL IRS4 NR2E3 TRIML2 FGD2 TLCD2 COL27A1 APOL1 INSL6 CFAP74 ZNF14 ZNF568 LY9 H2AC8 NTNG1 TSGA10 IRAK3 GATA4 FOXL2NB ACSM2A GNL3L PCDHGA5 SLX4IP WDPCP NBEAL1 POTEC SLC35A3 SPMIP8 NKX6-2 GCNT4 MPP3 GRPEL2 SPDYE10 LCP1 EHHADH UMODL1 MCAM MORC4 FAM221A ZNF583 PDZD2 REST ENPEP RBMS2 NOPCHAP1 ZNF566 KLLN PPIAL4G CLRN1 SHOX MMS22L LAMA4 ABCG2 MGAT4A ANKRD26 UTRN STARD9 LIM2 TOR1AIP2 SBSPON EBF1 SCARA5 NPM2 AKAP13 CATSPERG ZNF766 MPHOSPH8 ESRRB MAEL CHD1 CCDC122 TNFSF10 LHFPL5 FBXW7 C5orf63 HOGA1 TAOK3 WNT9B UAP1L1 KIAA1328 ZNF83 ZNF610 LIPH NLRP7 ITSN2 TMEM171 OR7D2 RASGRF2 ZFP14 XKR9 ALDH1L2 SLC25A16 ZNF208 ADH6 RAG1 TDRD9 TRIO ZNF879 ADAMTSL3 SYT16 NEMF CDC20B ZNF442 SCRG1 JAZF1 TAS2R19 PCDHGA6 H2BC17 RGPD5 LRRC37A3 CD180 LCAT ZNF723 SPTLC3 RNF103-CHMP3 H2BC13 ZNF396 GOLGA8B MFSD2B H2AC4 RGPD3 WNT3 DAPK2 DSEL STMND1 CSMD3 RASD1 GOLGA6L22 ZNF578 RASGRP3 ZNF471 ITGAL LILRB5 TUBE1 SHE ZNF728 ZNF430 HIPK3 RTL9 ZNF525 LMOD3 SUN3 HYAL4 H4C6 ATAD2B KIF27 TRPM2 PAX8 TBC1D32 COL6A6 CD70 EFCAB5 STKLD1 H1-5 CYP3A5 PPARA ENPP1 UGT2A1 TMEM236 ZNF506 GDF3 ZNF557 ZNF121 ADGRA2 CSF3R DND1 FRYL PCDHGA8 ZNF730 ZNF75A CRX CEP162 CATSPERH ZNF625 SLC1A2 KIF12 SYCP3 KLHL11 PRAMEF5 CALML6 SHPRH GSDMA ZNF844 SRGAP2B CENPE RNF144B SACK1B H2AC14 YPEL4 RSPH10B2 FOXA2 HPGD TERB1 MID1 SLC1A4 NRSN1 SLC6A4 H3C15 EXOC3L1 SFTPD RAB31 ZSCAN2 NCOR1 H1-4 DST DLL3 P2RY14 GPR83 ITPR1 BTNL9 EPPK1 AIRE H3C4 C6orf163 ESR2 PLD1 ZNF441 SHC4 UNC13C ABHD18 ZFYVE16 SVEP1 UQCRHL FAM169A MDM2 EOGT HMGCR HAMP KCNA6 CACNB2 ADGRD2 ZNF714 TRAPPC2 SLC40A1 ZNF770 ERVV-2 LILRA5 SCN11A ZNF682 ZNF57 ST8SIA4 CENPC GRM6 LRRTM4 BSND ARID5B TMT1A GJD2 IZUMO2 EMX1 ZNF813 FBXO15 VSNL1 FGF4 CNTNAP5 GIMAP2 RP1L1 GSC ARHGAP5 ZNF780B TEP1 CNR2 SOX17 P4HA3 SERPINB9 SV2C SKIC3 ZNF727 PLA2G2C AKAP5 CLNK H2AC12 HYPK TPTE FLG KLHL33 CCL28 GBA3 MYBL1 REEP1 GRIN2C SHOC1 TAS2R31 LRBA TPH1 MITF ZSCAN1 JARID2 TMEM229B WFDC1 NCOR2 LRRC36 SLC2A5 LPIN1 TTC16 GOLGA6C IL17RD FFAR4 KCNV1 NRK PCDH12 HMX1 FAM9B TMOD2 ZNF26 HCAR1 ZNF383 PLK5 DDX53 KHDC1L MILR1 ZNF484 PATE4 HS3ST1 ZNF594 GPRIN3 CCDC169-SOHLH2 CCR6 REV3L ISL2 SLTM AFAP1 ATP9B PRDM5 NKX3-2 RICTOR CCNA1 ZNF470 FCRL5 SYCP2L GJA3 FBXL2 XAF1 SKIL NOCT DUSP19 PKD2 GGT6 STK31 SPTBN1 ETV5 ZNF429 IGSF6 NBPF11 SLC30A4 RIPOR2 POLQ BARD1 ZFHX3 CD3G IL6ST CCDC150 NABP1 TJP1 DLG2 CLDN20 MROH7 DCP2 CCDC30 MTUS1 CD2AP NSD1 ZNF224 PRR27 SLFNL1 GP6 HERC1 MALRD1 MYH2 CHN2 USP28 FMO5 RBMXL2 L1TD1 FAM111B NIN TFF1 ZNF44 TDRD1 SLC25A34 KCNJ14 ZNF615 H2BC11 UBR3 H2AC6 ZNF534 KLRK1 MED23 MKRN3 LYRM7 ZNF268 C1orf167 KLHL29 CTSS HEATR4 RPAP2 CASP8AP2 ZNF717 IDO2 ZNF92 FER ZNF541 ZNF793 ZNF726 CYP2E1 C2orf92 CCDC68 ALG1L2 BIRC6 FCAR ZNF28 PDGFA H1-3 RAPGEF6 GIMAP1 MARVELD2 XIAP CCDC183 RBPJ ESYT3 PIGR SULT2A1 SFXN2 GP5 CATIP THOC2 EFR3A EFCAB13 ZNF724 PRKG2 SLC16A10 ZNF502 MS4A10 SAMD4A C4orf36 ZNF835 UPP1 PLEKHA3 PPARG EOMES SLC13A5 MOBP LPO ALS2CL ALDH1L1 CDKAL1 PLXDC1 FZD4 SERPINB5 SLC5A2 ARFGEF1 STK17A ANKRD36C IL6R PUS7L NFE2L3 ZNF596 DDX55 RFPL4A CLEC4D APLF GBP4 WFDC11 GRHL1 PCM1 GOLGA8A FBXO36 TRPM6 CHD6 ZNF626 RBM44 ZNF624 HERC6 SLC60A2 C5AR2 CCDC27 COL21A1 KNTC1 RASSF8 ACKR4 H2BC21 MACC1 EFCAB10 STON2 ITGAX TRIM43B CD19 ZFP62 ZNF277 HMCN1 GPR75 MPIG6B SSTR2 PNPO CHRNG SNED1 GNRH1 ABO H2BC26 SPATA22 OSBPL3 ASIC4 RASL10A HIVEP1 CFAP92 AKAP9 RAB17 GCNT3 CCND2 OTUD6A FGF2 SMIM5 CD160 WDR97 ZSCAN23 VSIG2 TMTC3 ETFBKMT VPS13A PHIP SYNM KCNJ3 AGXT HTRA4 OCLN MYO18B ALPG GGT5 SLCO1A2 FLRT1 ZNF468 PPEF2 GK5 TEC FGD4 DLK2 KLHL6 EVI5 MRNIP EIF4G3 ZC2HC1C SLF2 TMEM154 OLIG2 TRIM51 C15orf62 RHBG ADIPOQ FFAR2 RLF SIPA1L2 GDPGP1 SMC6 H2AC19 RECQL ARHGAP24 CPAP ITGA9 SLC19A3 MDN1 NME9 ZNF462 GPR183 STRC CA13 MZB1 SYNJ2BP

Column: elife-68035-supp1.xlsx-H9-derived_amnion-gene_symbol
Genes (1808): LZTS1 TSPYL5 TM4SF1 CCL25 TFF1 IGLL5 CYP2B6 CTSF C5orf63 AKAP3 ATCAY PYROXD2 LIM2 PKD2L1 CRABP1 TPO ZNF132 S100A10 FCRLA SCNN1G RXRG ABCA2 ZMYND15 HECW1 UPK1B LMOD1 ADAMTSL5 NPHS2 TMEM278 NODAL VAX1 PYGM ZNF503 CBX2 PHPT1 ADAD2 LGI4 PGAM2 DPPA3 PAG1 RUFY4 CXorf49 MX1 RHOH CHRND MISP ARHGDIG SORBS1 MYL2 PLXNB2 RXFP1 SLC2A14 RGS10 CSPG4 CDH15 SALL2 PRSS3 ATP1A2 FGF3 CCK EVPL TPSD1 MYC MAP1LC3C COL7A1 ACTBL2 VSTM1 CDH23 CXCL14 WNT9A KRABD1 SPMIP10 DDX3Y GRM3 CXCL16 SCUBE2 MAD2L2 TCEAL6 NES TUBB4A PLD6 PROCR TERT NEUROG1 GABRD SEMA7A EPGN IL1A LTBP2 IRX2 KLHL34 AQP1 SORBS2 CACNA1H PKD1L1 IFI44 SH2D3C P2RX2 CCDC54 TMEM71 COL17A1 RND2 SAMD9 USP9Y PDGFB PPFIA4 CRIP1 EGFLAM LRRC73 LOXL2 MAT1A KLF2 TPPP3 AMZ1 PTPRN2 AK5 GNA15 RFX4 UTS2 S100A4 NPW HBA1 TTYH2 ABCB1 FAM43B SFN CADM3 TRIM47 IGSF21 ZNF280D KIRREL3 APOBEC3H UPP1 CRIPTO NR2E1 FABP3 CACNA1B ZIC1 TPI1 DAGLB FHL1 ADAMTS8 PSTPIP1 RCN3 ZIC2 SLC4A10 JADE2 LMO3 PTGER1 QPCT LRCOL1 CMKLR2 CH25H PCSK9 ITPK1 GDF10 FGF16 CPEB1 AFF2 GAS6 RASA4B PARP12 HSPB6 TRIM15 PCDHGA3 AMHR2 H1-1 NOS1AP HTR1A FMO2 MUC20 RSPH9 WDR54 DRICH1 MEOX1 IDUA DLK1 GSG1L TAL2 PTGFR THBS3 MYL6 TSPO2 TNFRSF11B DEPP1 TMEM114 SERPINA11 THBS2 EGR3 IL34 KRT3 CNTNAP3B HDAC5 SPATA31C1 AADACL3 TPBG IFI35 PAX8 ROPN1L KLHL4 COL20A1 FLT3 CD7 TMEM179 ALOX5AP SYNC LHFPL4 PON3 IRF7 CXCL11 TMSB4Y CCIN OTP ACTR3C WSCD1 ETNPPL RPRM CKMT1B TUBA1A PRSS2 DPP4 DENND2D XAGE2 TRIM61 C1QTNF1 SLC37A2 GNAO1 TJP3 KRT6A MICAL1 SLC25A18 KRT31 TGM2 RBP1 GAA MSMP NECAB2 COL4A1 HAPLN3 NR2F1 MPO GRID1 ASB12 ST6GALNAC4 GOLGA8T PFDN4 CNTN2 TIE1 WNT11 KLHL40 KCNK10 CFAP96 LSAMP CIDEB F12 CNTN6 CLRN1 NEUROG2 TUBA4B LYPD3 NLRP7 SLC22A3 TSGA10IP KRT14 MAGEA2 TXNIP SLC22A2 C1orf116 FBLN5 TAGLN METRN SHC3 CCDC169 HBEGF SOX30 SAMHD1 ERFE GRIA3 SEZ6 IFITM1 GLIPR1 IL13RA2 RAP1GAP2 SOX15 SHFL ZEB2 CYS1 CSDC2 NRTN NFIX RGMB GPR146 SRY ABCD2 ERVV-1 RPRML TLE2 RAX DIO1 CIROZ CYP24A1 ZFY CTRL ORM2 HDC SPATA31A7 SPOCK3 CST2 TENT5B DUSP10 NUAK2 VTN PFN3 IRX1 C1orf226 IL36R DUSP8 ENTREP2 ABHD12B PRR5L FOXO6 KNDC1 MMP10 ADGRL4 ERG MS4A15 NT5E CHGA LRFN2 TDRD9 PIM1 SYT6 HMOX1 CEND1 STOML3 GLRA1 CRYGD PCDHGB5 CER1 RGS8 PRMT8 C6orf132 PIK3CD RSPO1 GAP43 NKX6-1 HMGCLL1 KIF21B TNNC2 CXCL8 STPG4 DHRS3 TMEFF2 IRF4 TGFBR3L IL22RA1 TLR4 SBK2 TMPRSS3 APOH RAB17 PRSS33 GNAT1 SYT11 GABRA1 KRT75 FA2H ALPL CLEC4G ANKRD34A CA9 CYP26A1 TPPP RAB7B C17orf78 ASS1 MFNG MUC1 TBX18 SEMG1 PRRX1 SLC7A10 FAM180A CALCR ELAVL4 FLNB COL12A1 ZNF385B HBZ PIEZO1 ZIC4 PCDH1 FITM1 PFKP GALNTL5 CXCL10 DBNDD1 PLEK2 DNMT3B SRPX2 SOX3 FGF17 MAGEA6 LTF ADGRG7 IL20 JAML ZNF296 CHRNA1 GREM1 MGARP P4HA2 LYPD5 COL4A2 ARMC12 KCNN1 RRAD REG4 IL33R SEMA4A OAS2 DENND2A SYTL2 GALNT5 SAXO5 NTNG2 ITGA10 TSPAN7 DNMT3L LDHA SECTM1 SULT2B1 TMEM191B PTHLH APBB1IP B4GALNT1 LKAAEAR1 MICAL2 FXYD7 ACAP1 TNFRSF6B BAIAP2L2 ENTREP1 ANXA1 ATP4A GALP ABHD14A GJC3 MYL4 RPL36 NTN1 TUBB3 FAM236A KCNC2 ACSM4 NUPR2 CSPG5 GDPD2 SMCO3 VIPR2 SMPDL3B ESYT1 SYDE1 LGALS12 GCGR FMO1 TNP1 STXBP6 BHLHA15 UNC5A FBLN2 EGR1 GATD3 P4HA1 AANAT FGF8 INSM1 ETS2 LGALS3BP TMSB15A CYP26C1 HIVEP3 SYP C6orf15 ECRG4 HIC1 VWA5B2 TFF3 MMP11 DRAXIN ADCYAP1 KRT17 PLAU FOXQ1 RTL1 CFB CASP4 CYP26B1 TEX14 DMTN LCT TYROBP CARMIL2 IL32 CLEC1A HBQ1 FCGBP COL1A1 HES3 BEAN1 COL6A3 SNCB SAMD4A TGFB1 SERPINE1 LOXL4 SFRP5 KISS1 RBM8A IL37 WNK4 FOXE1 BARHL2 GABBR2 FAT4 BPIFB3 MFSD6L SHISA2 UBD FEZF2 KCNA1 GADD45B TLE6 CDH13 DCLK2 RPS9 COL4A3 TOR4A NOS2 IFI6 ALOX12B CIMAP1B FGF4 UTF1 KLHDC7B PLAUR C1orf21 LRRC26 PTH2R TBL1Y STC1 PKN1 TUNAR GSX1 MMP24 IFIH1 CD300A IFI44L GABRA3 SIX3 RBP2 RGS9BP DHRS9 SOX21 AIPL1 CALB1 ZNF732 MRAP2 STMN4 SPTB NPAS1 COL5A3 KIAA1755 UGT1A6 MSLN HSD3B7 RRAGD RASA3 MMEL1 DNAJB5 CATSPER1 ERAP2 JUNB GNG11 CEBPZOS NPPB PSG4 PRR19 SCNN1B KIF26A WNT7B FAM78B GASK1B PPAN-P2RY11 PPP1R1B APOC1 NRAP GPR139 MMP23B LHX9 LY6H TPSAB1 MSRB3 SH3BP4 ANKRD2 ASTN1 HFE HR CHST7 RTP1 TPRX2 ISL2 APOA2 C2CD4C CLIP3 BHLHE23 SLC32A1 CLU MC5R POU3F1 EGR2 GLYATL1B CD177 CHRNB3 LMX1B SRPX AXIN2 CLXN NMRK2 MMP7 KCNH7 KCNA5 LEFTY2 PGR INHBB FZD7 SIX1 SFXN3 SHISAL1 TIMP3 SERPINB7 CD1C PSMB9 MYF5 RNF183 CST9 CAPN9 SOX14 VWF CRYAA CAPN5 ANKRD37 PAM KLRF1 TLDC2 CLEC18B UGT1A8 CA3 COTL1 CCDC68 DEPTOR ENO2 GPR142 PPP1R17 AZGP1 C5orf46 TTC29 KLF9 DAZL C13orf42 HS3ST5 RTP3 PLN RFLNB KIAA0319 LRRC61 LY6D RAMP1 GHRL CCDC141 MAB21L4 RLBP1 COL10A1 RIPK3 ALDOC GLIS3 SSC5D ITGB6 FAM153A GIMAP4 SYN3 CAMK2N2 PRKCB NPDC1 CHADL SLC52A3 CALB2 TAC1 FOSB SACK1G PGPEP1L ARHGAP45 OLIG3 ZIC3 FAM216A CAPS2 TPH2 COXFA4L2 COL9A3 HMX3 ME3 WDR38 GZMA NEURL3 ARL14 NTRK3 GNGT2 NFE2 IDO1 KRTAP2-3 COXFA4L3 KLHL10 CACNA2D3 PRR7 BCAN MYOM3 BGN SH2D5 ICAM5 IFITM5 TNFRSF12A NT5DC4 PHLDA2 LRAT SACK1A EFCC1 CKB CD248 SEC14L2 KCNH3 TRPM8 VNN1 MOS PLCD1 CAV2 RGR FREM3 RPS5 ASB5 CPA5 TRIM54 FOXA1 C9 NDUFC2-KCTD14 DDX43 DRD1 FLNC SLITRK3 MCAM MMRN1 PKP1 CRYGB HCN1 CCDC177 MORN5 CAVIN2 CCR9 FGF1 DPYSL3 ANOS1 KCNS1 MS4A6A C14orf39 CCDC80 SIT1 SLC12A1 ALPG SPARC TRIM4 ZNF80 RPS4Y1 GRID2 GAL CFAP61 IHH SERPINB2 CAT C1QTNF2 MARCHF3 FBXL16 NPIPA2 NTSR1 KRT81 FBLL1 SYT8 LTB IGFL2 HBB ZNF680 THBS4 ANXA10 LEFTY1 CDH6 PRR5 NRG1 CHRM4 MAPK10 C6orf118 EVPLL DBH ABCA3 FAM107A COBL ACTA1 CDKN2A CAVIN1 SQOR C7orf57 THBS1 ASB9 GPR153 ODC1 RTBDN LOX RNF128 ANGPTL7 CPXM2 KRTAP13-4 CCN2 GPR26 PPP1R14C FGA SMIM10L2A PTGER4 CBARP BOK SLITRK6 RIIAD1 SCN5A NOX5 GNMT KLHL38 PNMT IL24 ANXA8 PARP10 COL11A1 PMM2 PAX5 IGF2 TMEM88 NEFL ZNF662 POR CD69 PIMREG TOX3 FRAT2 LHCGR TNFRSF14 FOXA3 FILIP1 B3GALT2 BRSK2 ZAR1 MAPK11 LRRC17 FOXH1 C1orf53 MYH2 GRIN1 CRYBB1 SOX8 ADRA2A OTX1 PHF19 TMEM160 CYP4X1 RPE65 PDLIM1 CCNA1 MARCHF4 OVOL3 GRIFIN JSRP1 RET CDC42EP5 SYT2 GRIN2B ZG16B MUC16 LSP1 PCDH8 NDST4 LY6L TNNT1 SLC6A9 LARGE2 GRIA1 CHST4 H2AC19 CA11 TXNRD2 CCL2 RIMS4 MYO3B BTBD17 SP100 CNN1 ACMSD A2M C1orf87 APOA1 EMILIN1 GSC2 HYAL3 LMCD1 DBP OTOP2 TMEM158 KCNE4 ZNF562 RAB37 HES2 NPAS4 TTBK1 HCN2 SMOC2 IFIT3 H2BC5 CD109 CHRNA4 SYNGR3 KLHDC8A LAMA3 FRMD1 FOXD1 CBLN4 RASL10B MAMDC2 UBE2S PTGES ADAM12 LHX4 CLDN18 APCDD1L MAP3K14 AGR3 BCO1 NOVA2 TLL2 HCLS1 ADAM15 LRRC10 DIPK1C KRT24 CSAG1 NPPC UPK1A TUBB6 SGMS2 TNXB MIF ATF3 FSTL3 C1QTNF12 TGFB1I1 RUNX2 IL11 H2AC4 GBP3 IFIT1 CFAP77 ART4 GPHA2 SLC6A8 UPP2 MAPRE3 NRN1 OTX2 TBX2 ADORA1 ITIH5 ATOH1 PCDHGC4 HTR1D MAB21L2 CAVIN3 LFNG TAL1 DRD4 C16orf96 THBD PPP1R14A RGMA PCSK1N HAGHL SHF CD247 VWA1 ENO3 C1R HPD UCMA BHMT2 OPTC PAX6 CHODL KRT13 GCNT4 JAM2 PCSK1 KCNF1 DPPA5 NNAT MAP3K7CL CAV1 GPC4 ETV2 ALKAL2 HHIPL1 KISS1R NCR3 RAMACL CUZD1 BARHL1 PRSS21 SPOCK2 SPAG4 CYP4F12 ECM1 HS3ST6 IRS4 WFIKKN2 CPNE7 LGALS1 ATP1A3 RS1 TMEM132C PTGDS MELTF MS4A3 HTRA3 F2RL2 EBI3 HSPB2 CEACAM7 CABP7 WIF1 GRP CRYZ LHX8 FCER2 CNFN SERPINA3 ACP5 DSC3 GPR176 NOD2 CD163L1 AQP3 SLC5A7 H2AC25 CX3CL1 CD3D NR4A3 ACOXL HHLA1 IFITM3 OAS3 CR2 SOX10 BLNK TRPM2 ESR1 NRXN2 ERVW-1 NCF1 DKK2 GDF7 PODNL1 KCNH2 VWA3B SORCS2 KLRB1 NLGN3 NKX2-2 QNG1 MSC BMP6 RAB6B ZNF248 CABP1 ELF3 FAM181A LAMC2 ANO3 EIF1AY PWP2 MS4A12 NCF4 TNFRSF4 IL17C CR1L SCN4B EIF4EBP3 FOXL1 ATP6V0A4 LTBR CYP2J2 HESX1 GBP2 LGR6 ITPR3 RCOR2 FLG GLT8D2 SOX2 CYGB ABCA12 GPNMB SERPINF1 FOSL2 EMD IL12A PIWIL2 AMBP DPEP3 CRISP2 RBPJL CORO7-PAM16 SOAT2 SCUBE1 PRRX2 PPM1J TMPRSS9 FEZF1 FOXJ1 GALNT9 PNMA6A PROC MTCL3 ANGPTL1 AGFG2 C6orf141 TRARG1 NLRP10 CPT1A ACTG2 GPBAR1 H4C9 JPH2 SDR42E2 FILIP1L PSMB8 RSPO2 CCDC78 PTX3 NUMBL PEG3 DPF1 OAS1 MYO7B PODN CXCR4 MAG TENM2 DUOXA1 GPR4 ANGPTL4 H2AC21 SERPINA1 CABCOCO1 PTPRH BIK SPRR2A TSPAN4 DNAJC12 HRH3 VSIG8 CD44 TLL1 KRT6C MGLL ISG15 KCNK3 COMP CAMKV S100Z ATP2A3 FAM135B ACTL6B BTBD18 GBP1 DUSP1 CNIH4 SST GADD45G KRT33B SLC22A1 CXorf49B SLC5A4 VGF EMX2 SSTR5 DMRTB1 LRRC15 RFTN1 SCGN ESAM SMIM43 BIRC7 DUSP9 SPATA46 CILP2 GSC SLC8A3 GJB3 OSR1 ILDR2 ALDOA UBTD1 SKOR2 SLC2A1 DKK4 S100A6 PARD6A GPR17 RP1 BATF3 HES4 GPR55 ADM BCL2L10 C12orf57 RSPO3 C3AR1 COL5A1 GARIN1B IRX5 MRGPRF PLCH2 TRIM29 FETUB CSMD2 GHRH FOXG1 SLC6A7 TNFRSF18 KCNJ1 DES FSTL5 ERBB2 TBX1 AGRP EDN2 PAPPA CSF2RB CREB5 ANPEP LYVE1 MAGEB1 STK32B MYO16 ABLIM3 APBA1 ADCY8 LHX5 PI16 LRIG1 F13A1 GLYAT S100P POU3F4 PLIN2 HHIP WNT7A ANO1 F7 H4C14 GUCA1A HBA2 IL1RAPL2 SOBP NRN1L DLL3 ZNF541 ETV3L ARSL KLF7 EMP3 TLCD3B SPRR3 CD8B LIX1L EREG COL22A1 FXYD1 NKX2-4 TNFRSF13B COX7A1 FOXB1 ERAS WNT8B SCRT1 SERPIND1 PTPRN CHRNA6 EFCAB3 SLC30A3 IGFBP2 MDGA2 STING1 CGB8 PLAAT3 GPR37L1 PLAT SPATA31A3 FAM162B KRT5 TUBA4A CHI3L1 FUT3 IL5RA GJB5 SPON2 CDH2 NACAD TNFAIP6 SERPINA6 CST6 UNC93B1 CDKN2B ZNF667 PIPOX FAM222A GRIK1 KIF19 DBX1 PGK1 UTY RHBDL1 CSH1 CSAG3 ANKRD24 SLAMF8 CCDC172 SERPINB5 PRDM14 PDCD1LG2 SLC39A4 DMBX1 BATF TIMP4 PLP2 SCGB3A2 DRD3 TMIE CNTNAP3 TH PSAPL1 DDIT4 GPI NGF C4orf51 SLC8A2 TMEM253 NLGN4Y FGF19 PLAC1 SERPINB4 DND1 ASPN BOP1 RASGRP2 PSEN2 MUC3A FZD8 BNIP3 HMGCS2 APLN CLPSL1 MAP6 ATXN3 GLI1 DRD5 SLC18A3 GHRHR PRM1 NBL1 UCN2 NECTIN3 WDR49 HS3ST2 SNX20 CRB2 NKAIN4 LRRC20 GALNT18 HK2 FRZB MFGE8 DCHS1 GALNT2 PAPLN ALAS2 TYMP MMP1 SPMAP2 AHNAK2 LOXL3 PDIA2 NR1D1 MTFP1 WNT1 PTGS1 TNFRSF8 MYL11 INSC COL8A1 TTYH1 ENPP2 C1QA RNF133 YIF1B FGR L1CAM GSTT1 NRGN MYADML2 IL1RAPL1 PCDHGA12 PARM1 ACTA2 SLCO3A1 NPTX2 PSG5 IER3 LRMDA FAM124A TNNT2 MFAP4 PATE2 RIMKLA BDNF CDK15 PNCK MIP SMOC1 EHD2 HHEX ADAMTSL1 TACR2 FOXC2 CFAP95 NNMT MEGF11 KLKB1 DSG3 CIBAR2 GOLT1A RIMBP3 CLIC3 GSTT2B PDYN PMEL AGR2 EPDR1 PTPN20 RAB3A SLC16A8 ITGA11 DAW1 MYO1E FIBIN ABCC11 SMIM5 GJB4 TMEM176A NKAPL MFAP5 CIART GDAP1L1 RBP7 TYW3 PLAAT4 ZFHX4 PPP1R3C LAG3 EPHA3 PCDHGA11 SFRP4 GAL3ST3 KLF16 PHETA2 PTPRO RAX2 PLAAT2 GBX2 TCL1A CALML5 PDCL2 WNT10B KCNH1 NRIP3 HOXA2 RGCC ZBTB16 PPP1R3G SCN1B ZNF469 HCRT LAYN CLDN14 NRP2 EDN1 COL3A1 S100A2 ZP4 FOS SLC27A2 KASH5 ZNF880 CPN2 CCL26 SIX6 NPTX1 SOX1 BTN1A1 CHCHD2 ST6GALNAC1 PLA2G4D CORO1A SERPINA9 MPZ LMX1A WNT10A CHP2 CDSN CYP1A1 CABLES1 CPA4 IBA57 RUVBL2 NOXO1 SLAMF9 ACY3 CA4 FOXA2 BMP1 PRELP CACNA1E TMIGD3 SBK3 GPX4 CNTN1 SLIT1 CREB3L3 MRPL54 GJA10 CPNE4 GNG8 CNMD ANGPTL2 PLAAT5 FNDC1 ANKRD30A CDA RAB40AL FBN1 PLEKHB1 AFP OCA2 LGALS3 FAP CPLX3 GJA5 ARX EDN3 EMP1 TKTL1 ELAVL3 PNOC MUC4 TNF TPRX1 DRC4 CLEC6A MMP13 NCF2 BMERB1 ISOC2 MAGEA2B ITGB4 CRYAB C1QTNF4 ASB2 ROBO4 POU3F3 CCDC92B ELAPOR1 SSTR3 COX6B2 SERPINB3 SLC38A3 TBC1D3C TWIST1 KIF5A AIRE DPYSL5 RAC3 TNNT3 GH2 AJM1 DMP1 STX11 TSPO GGTLC2 PFKFB3 FAM24B FAM162A SCEL CACNG3 CHURC1-FNTB CRISPLD2 ZNF488 CDKL2 PCDH7 VIM UBE2T HSPA2 UCP1 FGF11 LBX2 NTN3 KRT34 CLDN5 GAD2 TMEM151A TRPC6 DOCK10 CATSPERZ TPSG1 CACNA2D4 ICAM1 ULBP2 H4C12 SPOCD1 PSG1 ROGDI NOMO3 CCDC110 COL1A2 CLMB CXCL2 PRDM12 EPHA8 IL1RN ADAMTS16 PFKFB4 RAP1GAP SLC45A3 AGAP2 SPSB2 NEUROG3 DCDC2C SQSTM1 TACC2 S100B LGALS7B LRRTM3 EGR4 LRRK1 GOLGA6L1 VGLL3 PSD PDLIM3 SP9 LUZP2 AKAP1 CPLX2 BHLHA9 PAMR1 DAPP1 KLF4 IGFBP6 ZNF775 RHCG CYP2S1 LHX2 CLEC4E MAPK8IP1 CST1 BHLHE40 CSRNP1 LINGO3 GPX2 PIRT DHDH ENDOU HLA-DRB3 C1QC SMIM47 MATK TTC9B MYB OLFM2 SCG2 PTGER2 MILR1 MICOS10-NBL1 LY6K TRPC3 RASSF4 HPSE2 ARSI P2RX1 ADGRF5 CLCA2 RRAS FYB2 ECHDC3 MAEL C1QL1 STK32A TCN1 RNASE9 YIPF7 KCNN4 ENO1 C1QTNF6 MYL10 TM4SF18 GPR162 ERF CLTCL1 CLDN3 PLVAP COPZ2 HMX2 LAMB3 GFPT2 ZXDA MT-ND3 A4GALT PPFIA2 PRKCG KDM5D PRSS56 ST8SIA3 CDH9 TGFBI PPP1R16B UNC13D LIMS2 BTN3A2 FLVCR2 PCDHGA10 ZBED2 ITGBL1 NFASC RPP25 DDI2 TMEM190 TMCC2 CLEC19A FZD5 SPATS1 C1QTNF5 UGT1A7 NXPH4 CCN1 IQCF3 HES5 NOX3 RGL1 S100A3 FEZ1 EPHX1 SLC47A1 TNS4 APOA5 COQ8A STMN2 ADAMTS15 SLC30A8 MOV10L1 DGKI RESP18 RPS15A TSGA13 GASK1A CST4 KIF17 C11orf87 LRRC24 COL15A1 DPP6 SLC26A9 ANXA8L1 SLC38A8 KREMEN2 ODAPH P2RX5 ARFGEF3 GFUS CLEC10A MMP9
